Paper: PMC4303979
Source: Rummagene, which extracts columns of genes from supplementary tables. Genes are given as human symbols even where the study used another organism, and not in the table's order.

Column: bjd0172-0262-sd2.docx-0-Gene_symbol
Caption: Ichthyosis and palmoplantar keratoderma genes covered by the custom-designed next-generation sequencing panel at the time of investigation
Genes (29): AAGAB, ABCA12, ABHD5, ADAM17, ALDH3A2, ALOX12B, ALOXE3, CLDN1, CTSC, CYP4F22, DSC2, DSC3, DSG1, DSG4, DSP, FLG, GJB2, GTF2H5, JUP, KRT1, KRT10, KRT16, KRT9, LIPN, NIPAL4, PKP1, SLC27A4, STS, TGM1
